Gene lists read by software from the paper's tables and supplementary files (Rummagene). Names were converted to human gene symbols, whatever the organism studied; row order is not kept.

Genes (7): FOSL1, TGFB1, EGLN3, AKAP1, PXDN, CD24, WASF3
Column: srep15156.nxml--Erythroid-related
Caption: and egl nine homologue 1 (EGLN1), were potential target genes of the validated miRNAs (**Table 4**)  Predicted target genes of the validated increased miRNAs in the Tibet Han populationMYBPDGFRAMAFGHOXA3RUNX1

Genes (8): PDE5A, EDN1, EGLN1, SLC8A1, PPARA, FOSL1, UCP3, TXNIP
Column: srep15156.nxml--Megakaryocytic-related

Genes (5): PDGFRA, HOXA3, MAFG, MYB, RUNX1
Column: srep15156.nxml--Unnamed_8

Paper: PMC4606833
